Source: Rummagene, which extracts columns of genes from supplementary tables. Genes are given as human symbols even where the study used another organism, and not in the table's order.

Genes (239): ANO6 IFNG ASNS SLC2A8 ARRDC3 HIF1A FTL CAPG TSC22D3 ALOX12 CDKN2A ISCU WIPI2 ALOX12B CARS1 ALOX15B ALOX5 IDH1 NFS1 IL6 CYBB SRC STEAP3 TLR4 LAMP2 NCF2 MT3 CD44 GCLC BRD4 SLC2A6 EPAS1 FANCD2 ENPP2 ALB TNFAIP3 HRAS RELA PANX1 MUC1 ATG4D DDIT3 G6PD HNF4A TFR2 NOX5 MTOR OXSR1 SLC7A5 KLHL24 YY1AP1 STMN1 VLDLR DRD5 ZEB1 ALOX15 NOS2 BMAL1 HMOX1 ATG7 MAPK14 NOX3 LONP1 GDF15 KEAP1 CDO1 CXCL2 ELAVL1 MIOX CBS TGFBR1 PRKAA2 EGFR TFRC EIF2AK4 GABARAPL1 ATG13 AURKA ZFP36 NGB ATF3 CEBPG MAPK8 ACO1 MTDH SLC40A1 PLIN4 TXNIP HSPA5 RGS4 MAPK3 NFE2L2 FBXW7 ULK1 CISD2 SQSTM1 TXNRD1 ATF4 GPT2 VDAC2 GOT1 EGLN2 CDKN1A BID SLC2A14 FADS2 CAV1 DNAJB6 SESN2 SELENOS MAPK1 ACVR1B VEGFA SLC7A11 DPP4 ABCC1 ATG16L1 AKR1C3 SAT1 PRKAA1 MYB GPX2 WIPI1 BACH1 SLC1A4 AGPAT3 ZFP69B ACSF2 PCK2 HSPB1 ATM STAT3 IREB2 SETD1B NQO1 GABARAPL2 FTH1 PML NRAS BECN1 DUOX2 ATG3 GCH1 LPIN1 PROM2 SLC38A1 PTGS2 LURAP1L HAMP MT1G PRDX1 SLC1A5 SRXN1 PHKG2 PSAT1 XBP1 NOX4 BAP1 IL33 AKR1C2 YWHAE TMBIM4 EMC2 BNIP3 LPCAT3 NOX1 SOCS1 SLC3A2 HILPDA RRM2 NNMT HBA1 SLC2A3 ATP5MC3 NF2 HMGB1 ACSL3 CHMP5 PIK3CA ZNF419 TP63 RPL8 ATG5 CA9 DRD4 GABPB1 SLC2A12 SP1 ACSL4 PGD CISD1 TP53 RIPK1 PLIN2 MAP1LC3A AIFM2 HERPUD1 KRAS UBC PEBP1 NCOA4 SLC2A1 CS ALOXE3 GPX4 MAPK9 GLS2 MAFG FLT3 SCP2 DUSP1 JUN CHAC1 TRIB3 TF ANGPTL7 SIRT1 EIF2S1 TUBE1 CHMP6 TFAP2C JDP2 ATP6V1G2 HSF1 HSD17B11 RB1 ULK2 SNX4 PRDX6 FH OTUB1 DUOX1 FTMT SCD HIC1 MAP3K5 AKR1C1 DDIT4 HELLS
Column: Table_1.docx-0-OFFICIAL_GENE_SYMBOL
Caption: Based on previous studies, ferroptosis-related mRNAs are listed in **Supplementary Table 1**  Click here for additional data file

Paper: PMC9395983
